Paper: PMC10582077
Gene lists read by software from the paper's tables and supplementary files (Rummagene). Names were converted to human gene symbols, whatever the organism studied; row order is not kept.

Column: 41598_2023_44806_MOESM2_ESM.xlsx-S3-Supplementary_Table_3_59_candidate_genes_that_are_related_to_arterial_stiffness_and_pulsatile_hemodynamics_from_literature_review
Caption: Supplementary Information 2
Genes (59): ACE, ADIPOQ, ADRB1, ADRB2, ADRB3, AGER, AGT, AGTR1, ANGPT1, ATP2B1, CAPN1, CAPN9, CCL2, COL14A1, COL4A1, COL4A2, CRP, CYBA, CYP11B2, CYP19A1, ECE1, EDN1, EDNRA, EDNRB, ELN, ENPP1, ERAP2, ESR1, ESR2, ETS1, FAS, FBN1, FGF23, GLO1, GNB3, ICAM1, IL32, IL6, MFGE8, MMP12, MMP2, MMP9, MOCS1, MYBPH, NFE2L2, NFKB1, NOS3, RAB6B, REN, ROS1, SEC14L6, SELP, SIRT1, SLC6A2, TGFB1, TGFB3, TNF, TXNIP, VCAM1

Column: 41598_2023_44806_MOESM2_ESM.xlsx-S4-Unnamed_10
Caption: Supplementary Information 2
Genes (230): ABAT, ABLIM1, ABTB2, ACE, ACSF3, ADK, ADRB2, ADRB3, AGER, AGPAT4, AGTR1, ANGPT1, APOBEC3A, ARHGAP15, ARID3B, ASIC1, ATF3, ATF6B, AUTS2, BACH2, BRDT, BTBD19, C1S, CABLES1, CAPN1, CASS4, CCDC117, CCDC200, CCL2, CCNG2, CD200R1, CDC42EP4, CDCA7, CDX2, CHST15, CLCC1, CLDND2, COL14A1, COL26A1, COL27A1, COL4A1, COL4A2, CPLANE2, CRIM1, CSMD1, CTRB2, CX3CR1, CYP19A1, CYRIA, CYTIP, DFFA, DGKD, DGKQ, DLGAP1, DTHD1, DYNC1LI1, E2F7, ECE1, EDN1, EDNRA, EDNRB, ELAPOR2, ELN, ERAP2, ESR1, ESR2, ETS1, EYA4, FAIM, FAM53B, FAS, FBN1, FCRL1, FCRL6, FGF23, G6PC1, GAK, GALNT2, GATAD2A, GNB3, GPR150, GRAMD1B, GXYLT1, GZMB, GZMH, HEY1, HHAT, HLA-DOA, HLA-DPB1, HLF, HMGA2, HNRNPC, HS3ST3A1, HS3ST3B1, HSD17B1, IGF1, IGIP, IKZF3, IL6, IMMP2L, ING5, ITGAE, JAK1, KATNIP, KCNMA1, KIAA1217, KIF1B, LCN10, LOXL2, LPP, MAD1L1, MAML2, MAN1C1, MAP3K12, MAP7, MFGE8, MMP2, MMP9, MOCS1, MOV10, MTHFD1L, MTMR12, MYBPH, MYEOV, MYLK2, MYO5B, MYO5C, MYOM3, NAPG, NCAN, NCMAP, NFE2L2, NFKB1, NGEF, NOS3, NPAS2, NR3C1, PABPC3, PARVA, PCBP3, PCDH20, PDZD2, PHYHIPL, PIK3C2G, PKP2, PKP3, PLCD3, PLEKHG4B, PLLP, PLPP3, PLXDC2, POP4, PPARD, PRDM13, PRLR, PRRT1, PSD2, PTAFR, PTPRN2, RAB31, RAB6B, RASGEF1B, RCSD1, REN, RGS6, RIN3, RNF135, RORA, ROS1, RPH3AL, RPS6KA2, SDHA, SDK1, SEC14L6, SEMA4D, SETBP1, SEZ6L, SH3BP2, SH3RF3, SHISAL2A, SLC11A1, SLC35F3, SLC43A2, SLC60A1, SLC6A2, SLIT2, SMCO1, SNX25, SOFU1, SPATA13, SPATA31H1, SPRY1, SPTA1, SPTBN2, STK3, STK32C, SUB1, SYPL2, TAC1, TARS3, TBCA, TCTN1, TGFB1, TGFB3, TINAGL1, TNF, TNFRSF11A, TNFRSF1A, TNXB, TPM3, TPRG1, TRIM62, TSHZ2, TSPAN33, TTLL5, TXNIP, UBE2E1, UBE2K, USP24, USP6NL, VCAM1, VGLL4, VOPP1, WDR25, WT1, YPEL2, ZFYVE28, ZNF311, ZNF594, ZNRF1

Column: 41598_2023_44806_MOESM2_ESM.xlsx-S5-Unnamed_10
Caption: Supplementary Information 2
Genes (59): ADAM12, ADRB1, ADRB2, AGER, AGTR1, ALG1L2, ANGPT1, AP2M1, BLOC1S5, C8orf34, CALD1, CAPN9, CD58, CD8B, COL14A1, COL4A1, COL4A2, CRISPLD2, CUL4A, ECE1, EDNRA, ESR1, ESR2, ETS1, FBN1, GABBR1, GLO1, GNB3, H4C5, HLA-DQB2, ICAM1, KLK14, LDB1, MFGE8, MMP2, MOCS1, NFE2L2, NFKB1, NOS3, NTM, PAICS, PDE7A, PDZRN3, PRDM16, PRDM2, PTPRN2, REN, RNF212, ROS1, RPRD1A, SELP, SIRT1, SLC45A4, SLC6A2, TBCA, TGFB1, TOM1, TXNIP, ZNF311

Column: 41598_2023_44806_MOESM2_ESM.xlsx-S6-Unnamed_10
Caption: Supplementary Information 2
Genes (62): AGTR1, ANGPT1, ANK3, CAMKK2, CAPN1, CAPN9, CCL2, CECR2, COL4A1, COL4A2, CRP, CYP19A1, ECE1, EDNRB, ELN, ENPP1, ERAP2, ESR1, ESR2, ETS1, FAS, FGF23, FRMD4B, GLO1, GNB3, HOXC13, IFNAR2, LCT, LMBR1, MMP12, MMP23B, MOCS1, MYBPH, NFE2L2, NFKB1, NSUN6, NTRK2, OR4D9, PCSK6, PI16, PYY, RAB6B, RASA3, ROS1, SEC14L6, SELP, SH3GL2, SIRT1, SLC9A3, SLITRK3, SOHLH2, SYN2, TANC1, TGFB1, TGFB3, TMEM270, TNF, TP73, TXNIP, VCAM1, VGF, ZNF573

Column: 41598_2023_44806_MOESM2_ESM.xlsx-S7-Unnamed_10
Caption: Supplementary Information 2
Genes (42): ADRB1, AGER, AGT, AMBRA1, ARHGAP23, AXL, CAPN9, CD96, CDH23, COL14A1, COL4A1, COL4A2, CPLX1, CRP, CYP19A1, ECE1, EDNRA, EDNRB, EFNA2, ELAVL2, ELN, ERAP2, ESR1, ESR2, ETS1, GLO1, HIVEP3, INCENP, MAP3K7, MMP12, NFKB1, PDIK1L, PHF2, PPP1R1B, PSMG1, RAB6B, ROS1, SELP, SIRAL2, TMEM266, TNF, VCAM1

Column: 41598_2023_44806_MOESM2_ESM.xlsx-S8-Unnamed_10
Caption: Supplementary Information 2
Genes (46): ABCA7, AGER, AGTR1, ALOX15, ATP2B1, AURKAIP1, CAPN1, CFAP77, COL14A1, COL4A1, COL4A2, CYP11B2, CYP19A1, DIP2C, ECE1, EDN1, EDNRA, EP400, ESR1, ESR2, ETS1, FAS, FBN1, GLO1, GRIN2B, GTSF1, ICAM1, IL32, KCNN3, LIMK1, MFGE8, NFKB1, PKNOX2, RAB6B, SCRN1, SLC6A2, TAF12, TBC1D1, TBC1D14, TBXAS1, TIMP2, TMEM256, TNF, TXNIP, ZIC2, ZNF507

Column: 41598_2023_44806_MOESM2_ESM.xlsx-S9-Unnamed_10
Caption: Supplementary Information 2
Genes (42): ADIPOQ, AGTR1, ALOX15, ANGPT1, ATP2B1, ATXN3, BMP4, CAPN1, CAPN9, CCNYL1, COL14A1, COL4A2, COX4I2, CYP19A1, DOCK1, ECE1, EDNRA, ESR1, ETS1, FAS, GLIS3, GLO1, ICAM1, IL12RB1, ITGB1, KCNN3, LTB, MFGE8, MMP2, MYBPH, NFKB1, NOS3, OXER1, PKDCC, PPP2R5C, RAB6B, SLC6A2, TGFB1, TNF, TXNIP, VCAM1, ZFYVE27

Column: 41598_2023_44806_MOESM2_ESM.xlsx-S10-Unnamed_10
Caption: Supplementary Information 2
Genes (30): ADRB1, ADRB3, AGT, ASPG, BRI3BP, CAPN9, CCL2, COL14A1, COL4A1, COL4A2, CRP, CYP19A1, DNM3, ECE1, EDNRB, ETS1, FBN1, MFGE8, MMP2, MOCS1, NFE2L2, RAB6B, RASSF8, ROS1, SCN5A, SELP, SLC3A1, SLC45A4, SLC6A2, TMPRSS11A

Column: 41598_2023_44806_MOESM2_ESM.xlsx-S11-Unnamed_10
Caption: Supplementary Information 2
Genes (54): ACE, ADRB2, ADRB3, AGPAT1, AGT, AGTR1, ANGPT1, AP2A2, AQP1, BHLHE40, BLNK, C1GALT1, CAPN9, CCL2, CNOT12, COL4A1, COL4A2, COQ8A, CRP, CYP11B2, CYP19A1, DOCK9, ECE1, EDNRA, EDNRB, ELN, ENPP1, ERAP2, ESR1, ESR2, ETS1, FBN1, FGF23, GLO1, ITPK1, MFGE8, MMP2, MMP9, NFKB1, NOS3, NUDCD3, PALLD, RAB6B, ROS1, SEC14L6, SIM2, SLC25A16, SLC37A2, SLC6A2, SMOC2, TGFB1, TGFB3, TNF, TOM1L1

Column: 41598_2023_44806_MOESM2_ESM.xlsx-S13-Unnamed_13
Caption: Supplementary Information 2
Genes (11): ELN, GAPDH, HRCT1, MMP9, PABPC3, PRR5, RNF135, SLC27A3, SLC7A7, SLFN5, SORCS2

Column: 41598_2023_44806_MOESM2_ESM.xlsx-S15-Unnamed_13
Caption: Supplementary Information 2
Genes (6): AGT, COL4A1, IL32, PTPRN2, SIRAL2, TRIM21

Column: 41598_2023_44806_MOESM2_ESM.xlsx-S19-Unnamed_12
Caption: Supplementary Information 2
Genes (11): ACE, ADRB3, AGT, ASPG, COL4A1, MMP9, MOCS1, NOS3, PABPC3, RNF135, SIRAL2

Column: 41598_2023_44806_MOESM2_ESM.xlsx-S33-Unnamed_4
Caption: Supplementary Information 2
Genes (42): ABLIM1, C11orf21, CAPN1, CASS4, CD247, CDCA7, COL27A1, CRIM1, CYP1B1, DISC1, DNMT3A, DTHD1, ELAPOR2, ERAP2, ETS1, FAM53B, FCRL6, GZMB, GZMH, HLA-DPB1, HSD17B1, IKZF3, IL6, IMMP2L, LOXL2, MOCS1, MOV10, NAPG, NOS3, NPAS2, PKP3, POP4, PSD2, RIN3, RNF135, RPH3AL, SLC35F3, SUB1, TGFB3, TSHZ2, TSPAN32, VCAM1

Column: 41598_2023_44806_MOESM2_ESM.xlsx-S34-Unnamed_5
Caption: Supplementary Information 2
Genes (31): ADRB1, C11orf21, CAMKK2, CAPN1, CD8B, ECE1, EP400, ERAP2, ESR1, FAS, GLO1, HLA-DQB2, IFNAR2, IL12RB1, IL32, KCNN3, LIMK1, LMBR1, MFGE8, MOCS1, NOS3, RNF212, SCRN1, SIRT1, SLC37A2, TGFB3, TOM1, TOM1L1, TXNIP, TXNRD3, VCAM1

Column: 41598_2023_44806_MOESM2_ESM.xlsx-S35-Unnamed_3
Caption: Supplementary Information 2
Genes (10): C11orf21, DIP2C, IL32, MOCS1, MYO7A, RNF135, SLC27A3, TMBIM1, TRIM21, TSPAN32

Column: 41598_2023_Article_44806.nxml--Estimate_se
Caption: of eight AS/PH traits (no suggestive DMR for traits AAD and DC, Supplementary Table S1**2**)  Suggestive differentially methylated regions associated with aortic augmentation index0.72 (0.18)SLC7A7PRR5SORCS2SLC27A3LINC00332PABPC3MAMSTR; RASIP1SLFN5GAPDHRNF135HRCT10.40 (0.15)ELN
Genes (10): ELN, GAPDH, HRCT1, PABPC3, PRR5, RNF135, SLC27A3, SLC7A7, SLFN5, SORCS2
